Source: Rummagene, which extracts columns of genes from supplementary tables. Genes are given as human symbols even where the study used another organism, and not in the table's order.

Genes (6): GALT, CFTR, F2, F5, MTHFR, SERPINC1
Column: 10815_2018_Article_1204.nxml--Previously_reported; 10815_2018_Article_1204.nxml--NGS_test_call

Genes (87): PROC, F8, ZP1, F7, AURKC, SERPINC1, MTRR, ITGB3, THADA, CFTR, NR5A1, SRY, PROS1, F2, FSHR, USP9Y, IRS2, PLAUR, PRDM9, PLAT, CPB2, FMR1, ITGA2, NOBOX, IRS1, KISS1R, INSR, F3, POF1B, F13B, BMP15, F11, GNAS, F13A1, GP1BA, FGB, GP9, FSHB, POLG, LHB, PROCR, ACE, GALT, SERPINE1, INS, FIGLA, SERPINF1, GNRH1, PSMC3IP, TACR3, CAPN10, MTR, MTHFR, DPY19L2, TFPI, GP5, CBS, CATSPER1, F12, USP26, CYP11A1, GDF9, DAZL, CATSPER2, KISS1, EIF2B2, F2R, FGA, PLG, F5, KLKB1, LHCGR, DDX25, STAG3, GP1BB, CYP19A1, THBD, F9, CYP17A1, F10, GNRHR, FOXL2, WT1, EIF2B3, AR, DENND1A, PRM1
Column: 10815_2018_1204_MOESM1_ESM.xlsx-Supplementary_Table_S2-Diagnostic_and_Informative_genes_in_the_NGS_panel
Caption: Picogreen dsDNA Assay Kit (Life Sciences) and a Varioskan LUX (Thermo Scientific). Supplementary Table **S1**  (XLSX 208 kb)

Genes (183): HSD17B4, KIR2DL5B, DHH, UBE2B, SOD1, SPATA16, KLHL10, SMC1A, CFAP298, SOX5, CATSPERG, HS6ST1, AMN1, KIR2DS1, KITLG, HORMAD1, CITED2, RAD21L1, TP63, FAS, AURKB, NOL4L, CYP1B1, ZFY, FGF8, HFE, H2BW1, DENND4B, CREB3L4, RECQL4, AQP1, TGFB3, CYP21A2, NSMF, PON1, WRN, FASLG, HMGB1, ESR2, KIR3DL3, SMC1B, INSL3, TAC3, APBB1, H6PD, KIR3DL1, SELENOP, RAD21, KIR2DL5A, SLC26A3, GPT, RAD52, DMC1, KIR2DL1, MLH3, CDH1, RMI2, DCXR, AKR1C2, KIR2DS2, ESR1, SOD2, RBM6, NIPBL, RAD51, FST, HMGB2, MEI1, DNMT1, HCN1, CDC20, KRAS, ZFTRAF1, JADE2, GSTM1, BUB3, ZP2, HSD3B2, NBN, FANCC, KIR2DL2, AMH, BLM, PROP1, DAZ3, ABCD1, SEPTIN12, RAD9B, GSTT1, LIFR, BCKDHB, ZFPM2, ADAM2, PKD2, HYAL3, SLX4, GATA4, SOHLH1, CDY2A, BBS9, SMC3, KIR2DS3, RBMY1A1, NPC1, G6PD, SPO11, NPC2, KIR2DL4, ZP4, CYP11B1, CASP8, ERCC1, HSD17B3, CTNS, CREB3L1, KIT, SLC39A1, WDR11, DAZ1, FOXP2, DNAAF4, SLC22A23, CTNNB1, DAZ2, SGO2, RAD9A, PLK4, PGR, SRD5A2, RAD51D, STAR, FH, RPS4Y2, KIR3DL2, FANCG, HOXA13, ATM, DMRT1, GATAD2B, HORMAD2, H2AX, DHFR, MSH2, CATSPERB, FANCA, ZAN, BAK1, PSMB7, APAF1, SERPINA1, TSPY1, EFNA5, VEGFA, AMHR2, RBM5, ADA, TLR6, NR0B1, KIR2DL3, RPA4, MST1R, AFF3, KIR2DS5, KIR3DS1, CRTC2, PKD1, PPP1R16A, HRG, MLH1, MON1A, MED12, BCL2, BUB1B, HUS1, BAX, ATR, CATSPERD, RNF123, HLA-C, KIR2DS4, BMPR2, PRM2, ZP3
Column: 10815_2018_1204_MOESM1_ESM.xlsx-Supplementary_Table_S3-Research_genes_in_the_NGS_panel
Caption: Picogreen dsDNA Assay Kit (Life Sciences) and a Varioskan LUX (Thermo Scientific). Supplementary Table **S1**  (XLSX 208 kb)

Paper: PMC6086787
